Gene lists read by software from the paper's tables and supplementary files (Rummagene). Names were converted to human gene symbols, whatever the organism studied; row order is not kept.

Genes (1258): AARS1, ABCC1, ABCE1, ABCF1, ABCF2, ABCF3, ABI1, ABRAXAS2, ACAA2, ACACA, ACADM, ACADVL, ACAT1, ACLY, ACO2, ACOT9, ACSL3, ACSL4, ACTG1, ACTN1, ACTN4, ACTR10, ACTR1A, ACTR2, ACTR3, ADAM10, ADAM15, ADAM9, ADRM1, ADSL, AFAP1, AFG2A, AFG2B, AGL, AGO2, AGPS, AHCY, AIFM1, AIMP1, AIMP2, AIP, AK2, ALCAM, ALDH16A1, ALDH18A1, ALDOA, ALDOC, ALG1, ALPI, AMPD2, ANAPC1, ANAPC7, ANKFY1, ANKHD1, ANKZF1, ANO6, ANP32A, ANXA1, ANXA11, AP1B1, AP1G1, AP1M1, AP2A1, AP2A2, AP2B1, AP2M1, AP3B1, AP3M1, APEH, APEX1, API5, APMAP, ARAF, ARCN1, ARFGAP1, ARFGEF1, ARHGEF1, ARHGEF2, ARPC1A, ARPC1B, ARPC2, ARPC3, ARPC4, ASCC3, ASS1, ATG9A, ATL2, ATL3, ATP1A1, ATP1B1, ATP1B3, ATP2A2, ATP2B1, ATP2B4, ATP5F1A, ATP5F1B, ATP5F1C, ATP5PB, ATP5PO, ATP6V1A, ATP6V1B2, ATXN10, ATXN2, ATXN2L, BAG1, BAG2, BAG3, BAG6, BASP1, BCAM, BCAP31, BIRC6, BLOC1S3, BLOC1S4, BLVRA, BLVRB, BRAP, BSG, BTF3, BUB1B, BUB3, BUD23, BYSL, BZW1, BZW2, C17orf75, CA9, CACYBP, CAD, CALR, CAND1, CANX, CAP1, CAPN2, CAPNS1, CAPRIN1, CAPZA1, CAPZA2, CAPZB, CARM1, CARMIL1, CARS1, CASK, CAST, CAVIN1, CAVIN3, CBL, CC2D1A, CCAR2, CCDC124, CCDC6, CCN5, CCNB1, CCT2, CCT3, CCT4, CCT5, CCT6A, CCT7, CCT8, CD109, CD151, CD276, CD44, CD46, CD55, CD59, CD70, CDC16, CDC42, CDC42BPB, CDCP1, CDH2, CDK1, CDK2, CDK4, CDV3, CEMIP2, CEP170, CFL1, CHEK1, CHORDC1, CKAP4, CKAP5, CLEC2B, CLIC1, CLINT1, CLIP1, CLPB, CLTA, CLTB, CLTC, CLU, CLUH, CNBP, CNNM4, CNOT1, CNP, COASY, COG5, COG7, COLGALT1, COPA, COPB1, COPB2, COPE, COPG1, COPG2, COPS2, COPS4, COPS5, COPS7A, COPZ1, CORO1C, CPM, CPNE3, CPS1, CPSF6, CRKL, CRYZ, CS, CSDE1, CSE1L, CSK, CSNK1A1, CSNK2A2, CSPG4, CSRP1, CTNNA1, CTNNB1, CTNND1, CTPS1, CTPS2, CTTN, CUL1, CUL2, CUL3, CUL4A, CXADR, CYB5R1, CYB5R3, CYFIP1, CYP51A1, DAG1, DARS1, DCD, DCTN1, DCTN2, DCTN3, DCTN4, DCTN6, DCUN1D1, DDB1, DDOST, DDX1, DDX17, DDX20, DDX21, DDX39A, DDX39B, DDX47, DDX5, DDX6, DENR, DERA, DHCR7, DHRS1, DHX15, DHX16, DHX29, DHX30, DHX36, DHX9, DIAPH1, DICER1, DIMT1, DIP2B, DIS3, DKC1, DLG1, DLST, DMD, DNAAF5, DNAJA1, DNAJA2, DNAJB1, DNAJB4, DNAJB6, DNAJC10, DNAJC2, DNAJC21, DNAJC7, DNM1L, DNPEP, DPCD, DPYSL2, DRG1, DSG2, DSP, DTYMK, DUT, DYNC1H1, DYNC1I2, DYNC1LI1, EBNA1BP2, ECHDC1, ECHS1, ECPAS, EDC3, EEA1, EEF1B2, EEF1D, EEF1E1, EEF1G, EEF2, EFEMP1, EFHD2, EFTUD2, EGFR, EGLN1, EHD1, EHD4, EIF2A, EIF2AK2, EIF2B1, EIF2B2, EIF2B3, EIF2B4, EIF2B5, EIF2D, EIF2S1, EIF2S2, EIF3A, EIF3B, EIF3D, EIF3E, EIF3F, EIF3G, EIF3H, EIF3I, EIF3J, EIF3K, EIF3L, EIF3M, EIF4A1, EIF4A2, EIF4A3, EIF4B, EIF4E, EIF4G1, EIF4G2, EIF4H, EIF5, EIF5B, EIF6, ELAC2, ELAVL1, ELP1, ELP2, ELP3, ELP4, ELP5, ELP6, EMG1, EML2, EML4, ENG, ENO1, EPB41L2, EPHA2, EPHB4, EPHX1, EPPK1, EPRS1, EPS8L2, ERGIC1, ERP29, ERP44, ESYT1, ETF1, EWSR1, EXOSC10, EXOSC2, EXOSC3, EXOSC4, EXOSC6, EXOSC8, EXOSC9, EZR, F3, FAM120A, FARSA, FARSB, FASN, FASTKD4, FBLN1, FBN2, FEN1, FERMT2, FH, FHL2, FHOD1, FKBP3, FKBP8, FLII, FLNA, FLNB, FLOT1, FMR1, FOCAD, FSCN1, FSTL3, FTH1, FUBP1, FUBP3, FUS, FXR1, FXR2, G3BP1, G3BP2, GANAB, GAPDH, GAPVD1, GART, GBF1, GCN1, GDA, GDI2, GEMIN4, GEMIN5, GET4, GFPT1, GGH, GID8, GIGYF2, GMDS, GMPPA, GMPPB, GMPS, GNA13, GNAI1, GNAI2, GNAI3, GNAS, GNB1, GNB2, GNE, GNL1, GNL3, GOLGA3, GOLPH3, GOT2, GPD2, GPHN, GPKOW, GPS1, GRB2, GSK3B, GSPT1, GSTM3, GSTO1, GTPBP1, GYS1, HADHA, HADHB, HARS1, HAUS6, HBA1, HBS1L, HDHD5, HDLBP, HEATR5A, HECTD1, HECTD3, HERC1, HERC2, HEXIM1, HK1, HK2, HLA-A, HLA-C, HMGB2, HNRNPA0, HNRNPA2B1, HNRNPA3, HNRNPAB, HNRNPD, HNRNPDL, HNRNPF, HNRNPH1, HNRNPH3, HNRNPK, HNRNPL, HNRNPLL, HNRNPM, HNRNPR, HNRNPU, HNRNPUL1, HNRNPUL2, HPRT1, HSD17B10, HSD17B4, HSDL2, HSP90AA1, HSP90AB1, HSP90B1, HSPA14, HSPA4, HSPA4L, HSPA5, HSPA8, HSPA9, HSPB1, HSPD1, HSPG2, HSPH1, HTATIP2, HTT, HUWE1, HYOU1, IARS1, IARS2, ICAM1, IDH1, IDH3A, IDH3B, IGF1R, IGF2BP1, IGF2BP3, IGF2R, IGSF3, IGSF8, ILF2, ILF3, ILKAP, IMPDH1, IMPDH2, INF2, INSR, IPO4, IPO5, IPO7, IPO9, IQGAP1, ITGA1, ITGA2, ITGA3, ITGA5, ITGA6, ITGAV, ITGB1, ITGB4, ITGB5, IVNS1ABP, JUP, KARS1, KCMF1, KCTD12, KCTD14, KCTD3, KDSR, KEAP1, KHDRBS1, KHSRP, KIF11, KIF21A, KIF2A, KIF2C, KIF5B, KLC1, KLHDC4, KNSTRN, KNTC1, KPNA2, KPNB1, KRT18, KTN1, L1CAM, LAMP1, LANCL1, LANCL2, LARP1, LARP4, LARP4B, LARS1, LASP1, LDHA, LDHB, LDLR, LGALS3, LGALS3BP, LGALS8, LIN7C, LLGL1, LMNA, LMO7, LPP, LRBA, LRPPRC, LRRC47, LRRC59, LRRFIP1, LSM14A, LTN1, LTV1, MAEA, MAGED2, MAP2K1, MAP2K6, MAP2K7, MAP3K20, MAP4, MAP7, MAPK1, MAPK3, MARCKS, MAT2A, MAT2B, MATR3, MCAM, MCCC1, MCCC2, MCM3, MCM4, MCM5, MCM6, MCM7, MCTS1, MDH2, MET, METAP2, METTL13, MICA, MID1, MLST8, MMAB, MMP15, MMS19, MOCOS, MON2, MOV10, MPZL1, MPZL2, MRPL22, MRPL37, MRPS22, MRPS27, MRPS35, MRTO4, MSH2, MSH6, MSI2, MSN, MTAP, MTHFD1, MTOR, MTREX, MYH9, MYO1E, MYOF, MYPN, NAA10, NAA15, NAA25, NAA50, NACA, NADK2, NAP1L1, NAPA, NAPRT, NARS1, NCAPD2, NCAPG, NCAPH, NCBP1, NCKAP1, NCSTN, NDC80, NDRG1, NDUFAF2, NEK9, NELFB, NEMF, NFS1, NHERF1, NHERF2, NIBAN2, NIFK, NIT1, NLE1, NMD3, NME1, NMT1, NOB1, NOL7, NONO, NOP58, NOSIP, NPEPL1, NPEPPS, NPM1, NPM3, NPR1, NPTN, NRP1, NSF, NSUN2, NSUN5, NT5DC1, NTPCR, NUCLEOLIN, NUDC, NUDCD1, NUDT21, NUFIP2, NUP155, NXF1, OAS3, OCRL, OGDH, OPA1, OSBP, OTUD4, OTUD6B, OXSR1, P4HB, PA2G4, PABPC1, PABPC4, PACSIN2, PACSIN3, PAFAH1B1, PAICS, PAIP1, PAK1IP1, PALLD, PANK4, PAPSS2, PARP1, PATL1, PAWR, PC, PCBP1, PCBP2, PCCB, PCDH7, PCMT1, PCNA, PDAP1, PDCD4, PDCD6IP, PDCL3, PDIA3, PDIA4, PDIA6, PDLIM5, PDLIM7, PDXK, PELO, PES1, PFAS, PFKFB2, PFKL, PFKM, PFKP, PGD, PGK1, PGRMC2, PHGDH, PHKA1, PHKA2, PHKB, PI4K2A, PICALM, PIK3R4, PITRM1, PKM, PKN2, PKP3, PLAA, PLAUR, PLCB3, PLCG1, PLEC, PLIN3, PLOD1, PLOD2, PLOD3, PLS3, PLXNB2, PMM2, PMPCB, PNO1, PNPT1, PODXL, POLA1, POLR1C, POLR2B, POLR2E, POP1, PPA2, PPAT, PPFIA1, PPIB, PPME1, PPOX, PPP1CA, PPP1CB, PPP1R12A, PPP1R13L, PPP2R1A, PPP2R2A, PPP6C, PRDX1, PRDX2, PRDX3, PRDX4, PRDX6, PRIM1, PRKAA1, PRKAG1, PRKAR2A, PRKCI, PRKCSH, PRKDC, PRKRA, PRMT1, PRMT3, PRMT5, PRNP, PRPF19, PRPF8, PRPS1, PRPS2, PRPSAP1, PRPSAP2, PRRC2A, PRRC2C, PRSS56, PSMA1, PSMA2, PSMA3, PSMA4, PSMA5, PSMA6, PSMA7, PSMB1, PSMB2, PSMB3, PSMB4, PSMB5, PSMB6, PSMB7, PSMC1, PSMC2, PSMC3, PSMC4, PSMC5, PSMC6, PSMD1, PSMD11, PSMD12, PSMD13, PSMD14, PSMD2, PSMD3, PSMD4, PSMD6, PSMD7, PSMD8, PSMD9, PSME1, PSME2, PSMG2, PTBP1, PTBP3, PTGES2, PTGES3, PTGFRN, PTPN1, PTPN11, PTPN23, PTPRF, PTPRJ, PTPRK, PTPRS, PUF60, PUM1, PUS7, PVR, PWP1, PYCR1, PYCR3, PYGB, PYGL, PYM1, RAB10, RAB13, RAB14, RAB18, RAB21, RAB3GAP1, RAB3GAP2, RAB5C, RAB7A, RAB8A, RACK1, RALA, RAN, RANBP1, RANBP9, RANGAP1, RAP1A, RARS1, RASSF5, RBBP7, RBM12, RBM14, RBM8A, RCC1, RCC2, RDH11, RDX, RFC2, RFC3, RFC4, RFC5, RHOC, RHOF, RHOG, RIOK1, RIOK2, RLIG1, RNF213, RNH1, RO60, ROBO1, ROCK1, ROCK2, RPA1, RPA2, RPAP3, RPL10, RPL10A, RPL11, RPL12, RPL13, RPL14, RPL15, RPL17, RPL18, RPL18A, RPL19, RPL21, RPL23A, RPL24, RPL26, RPL27, RPL27A, RPL28, RPL29, RPL3, RPL4, RPL5, RPL6, RPL7, RPL7A, RPL8, RPL9, RPN1, RPP30, RPP38, RPS11, RPS13, RPS15, RPS17, RPS18, RPS2, RPS3, RPS3A, RPS4X, RPS5, RPS6, RPS6KA1, RPS6KA3, RPS7, RPS8, RPS9, RPSA, RPTOR, RRBP1, RRM1, RRM2, RTCB, RTN4, RTRAF, RUFY1, RUVBL1, RUVBL2, SAC3D1, SACM1L, SARNP, SARS2, SART3, SBDS, SCAMP3, SCARB1, SCCPDH, SCRIB, SDCBP, SEC13, SEC22B, SEC23A, SEC23B, SEC23IP, SEC24A, SEC24C, SEC24D, SEC31A, SERBP1, SERPINB1, SERPINB6, SERPINH1, SF1, SF3A1, SF3A3, SF3B1, SF3B2, SF3B3, SF3B4, SFN, SFPQ, SFXN1, SGTA, SH3GL1, SHMT1, SHMT2, SIGMAR1, SKIC2, SKIC3, SKP1, SLC16A1, SLC16A3, SLC16A7, SLC1A5, SLC25A3, SLC25A5, SLC2A1, SLC30A1, SLC38A1, SLC38A2, SLC38A5, SLC39A10, SLC39A14, SLC39A6, SLC3A2, SLC7A5, SLK, SMC2, SMC4, SMG8, SMN1, SMU1, SND1, SNRNP200, SNRNP40, SNRPA, SNRPA1, SNTB2, SNUPN, SNX1, SNX2, SNX27, SNX6, SORD, SPART, SPATS2, SPINT1, SQOR, SQSTM1, SRP14, SRP54, SRP68, SRP72, SRPK1, SRPK2, SRPRB, SRRT, SRSF1, SRSF3, SRSF5, SRSF7, SRSF9, SSB, SSR1, SSRP1, STAT1, STAT3, STEAP4, STIP1, STK26, STOM, STRAP, STUB1, STX4, STXBP3, SUGT1, SUPT16H, SUPT5H, SWAP70, SYNCRIP, TAGLN2, TAOK3, TAPBP, TARBP2, TARDBP, TARS1, TARS2, TBC1D2, TBC1D4, TBCB, TCEA1, TCP1, TDP2, TELO2, TES, TFRC, THRAP3, TIMP1, TIPRL, TJP1, TJP2, TK1, TKT, TLN1, TMED10, TMED7, TMT1A, TNPO1, TNPO3, TOMM34, TOMM70, TPM3, TPM4, TPP2, TRAP1, TRAPPC5, TRIM25, TRIM28, TRIM29, TRIP10, TRIP12, TRIP13, TRIP4, TRIP6, TRMT10C, TSFM, TSG101, TSLIG3A, TSLIG3B, TSN, TSNAX, TSR1, TTC4, TTI1, TTLL12, TUBA1C, TUBA4A, TUBB4B, TUBB6, TUFM, TWF1, TWF2, TXLNA, TXLNG, TXNDC5, TXNDC9, TXNL1, TXNRD1, U2AF1, U2AF2, UBA1, UBA3, UBAP2, UBAP2L, UBE2M, UBE2S, UBE3C, UBR4, UBR5, UCHL5, UCK2, UGDH, UGGT1, UGP2, UMPS, UNC13D, UNC45A, UPF1, UPF2, UPF3B, URGCP, USP10, USP14, USP16, USP24, USP5, USP7, USP8, VAPA, VARS1, VASP, VAT1, VCP, VDAC2, VIM, VPS13C, VPS18, VPS25, VPS29, VPS35, VPS45, WASF2, WASHC4, WASHC5, WDR11, WDR26, WDR6, WDR77, WDR82, WNK1, XPO1, XPO5, XPOT, XRCC5, XRCC6, XRN1, XRN2, YBX1, YES1, YTHDC2, YTHDF2, YTHDF3, YWHAB, YWHAE, YWHAG, YWHAQ, YWHAZ, ZC3H15, ZC3HAV1, ZNF207, ZNF598, ZNF622, ZNHIT2, ZRANB2, ZW10, ZYX, ZZEF1
Column: 41467_2020_15067_MOESM4_ESM.xlsx-Sheet1-Gene_names
Caption: c-MET, EGFR, PERK, and p97 as loading control in HepG2 cells treated with Tg, GSK4**1**  Supplementary Data 1

Genes (264): AARS1, ABCC1, ABCF1, ACACA, ACLY, ACSL3, ACSL4, AFAP1, AGL, AHCY, AIFM1, ALG1, ANP32A, AP2A2, AP2B1, AP2M1, ARHGEF1, ATG9A, ATL3, ATP1B3, ATP2A2, ATP5F1A, ATP5F1B, ATP5F1C, ATP5PB, ATXN10, BCAP31, BLOC1S3, BUB1B, CA9, CACYBP, CANX, CAPNS1, CAVIN1, CCDC124, CDK4, CDV3, CEMIP2, CFL1, CHORDC1, CKAP4, CLEC2B, CLIC1, CLTA, CLTB, CLTC, COASY, COLGALT1, CPNE3, CSRP1, CTTN, CYB5R1, CYB5R3, CYP51A1, DAG1, DHX9, DLST, DMD, DNAJC10, DTYMK, DUT, DYNC1I2, DYNC1LI1, EBNA1BP2, EEF1B2, EEF1D, EEF1G, EGFR, EIF2B2, EIF2S1, EIF2S2, EIF3J, EIF3M, EIF4H, EIF5B, ELP2, ENG, F3, FARSB, FASN, FBLN1, FBN2, FERMT2, FKBP8, FTH1, FUBP1, GAPVD1, GART, GDA, GNE, GOLGA3, GOLPH3, GOT2, GSPT1, GSTM3, GSTO1, HADHB, HARS1, HERC2, HK1, HK2, HNRNPH3, HNRNPL, HPRT1, HSP90B1, HSPA5, HSPH1, HYOU1, ILF2, IMPDH2, KCTD12, KEAP1, KIF11, KNSTRN, KTN1, LDLR, LGALS3, LGALS3BP, LGALS8, LLGL1, LRRC47, LRRC59, LRRFIP1, MAP2K1, MAP2K6, MAP3K20, MAP4, MAPK1, MAPK3, MAT2A, MAT2B, MATR3, MCCC1, MCCC2, MCM3, MCM4, MCM6, MCM7, MET, MMP15, MMS19, MPZL1, MPZL2, MRPS22, MTAP, MTOR, MTREX, NHERF1, NHERF2, NMD3, NME1, NMT1, NPEPPS, NUDC, OCRL, OGDH, PACSIN2, PALLD, PANK4, PC, PCCB, PCDH7, PCMT1, PDAP1, PES1, PFAS, PGD, PGRMC2, PHKA2, PHKB, PLAA, PLAUR, PLCG1, PLOD1, PLOD3, PMM2, PODXL, PPAT, PPIB, PRDX1, PRDX2, PRDX4, PRMT3, PRPF19, PRSS56, PSMD9, PTGES3, PTPN1, PTPRJ, PTPRS, PYCR3, PYGB, RAB18, RAN, RDH11, RPA1, RPL29, RPL5, RPN1, RPS6KA1, RPS6KA3, RPSA, RPTOR, RRM1, RRM2, RTN4, RUFY1, SARNP, SCARB1, SCCPDH, SDCBP, SEC23B, SF3A1, SF3B1, SF3B2, SF3B3, SF3B4, SHMT2, SLC16A1, SLC16A7, SLC2A1, SLC3A2, SMN1, SPART, SPINT1, SQSTM1, SRPRB, SRSF5, SSRP1, STOM, SUGT1, SUPT16H, SUPT5H, TAGLN2, TBC1D2, TBCB, TIPRL, TK1, TKT, TMED10, TMED7, TPM3, TPM4, TPP2, TRIM29, TRIP10, TRIP12, TRIP13, TSN, TTI1, TXNDC5, TXNDC9, UBA1, UBE3C, UGGT1, URGCP, USP5, VARS1, VDAC2, WNK1, XPO5, XPOT, XRCC6, ZYX
Column: 41467_2020_15067_MOESM5_ESM.xlsx-Sheet1-Gene_names
Caption: and ponceau-s staining as for c-MET, EGFR, PERK, and p97 as loading control in HepG**2**  Supplementary Data 2

Paper: PMC7066181
